Paper: PMC9947029 (part 5 of 6)
Source: Rummagene, which extracts columns of genes from supplementary tables. Genes are given as human symbols even where the study used another organism, and not in the table's order.

Column: 125_2022_5856_MOESM3_ESM.xlsx-Stage5_EP-GeneName
Caption: (XLSX 1286 kb)
Genes (2398): A1CF, AAK1, AASDHPPT, ABAT, ABCA3, ABCA5, ABCC6, ABCC8, ABCD2, ABCG1, ABCG4, ABHD13, ABI2, ABLIM2, ABLIM3, ABR, ABRACL, ABTB2, ABTB3, ACAN, ACHE, ACSL4, ACSM3, ACTL6B, ACTN4, ACVR1B, ACVR2B, ADA, ADAM12, ADAM22, ADAM23, ADAMTS1, ADAMTS12, ADAMTS17, ADAMTS19, ADAMTS2, ADAMTS5, ADAMTSL3, ADAMTSL4, ADAMTSL5, ADCY1, ADCY2, ADCY9, ADCYAP1R1, ADD2, ADD3, ADGRA1, ADGRB1, ADGRB2, ADGRB3, ADGRG1, ADGRG2, ADGRL1, ADH6, ADRA2A, AFAP1L2, AFF3, AFP, AGAP1, AGAP2, AGFG1, AGMAT, AGPAT2, AGPAT4, AGR2, AGR3, AGTPBP1, AGTRAP, AHR, AJAP1, AJUBA, AK1, AK2, AKAP11, AKAP6, AKR1C1, AKR1C2, AKR7A2, AKT1S1, AKT3, ALB, ALCAM, ALDH18A1, ALDH1L2, ALG2, ALG3, ALYREF, AMER2, AMER3, AMHR2, AMIGO2, ANGPT1, ANK1, ANKDD1A, ANKH, ANKRD1, ANKRD13B, ANKRD27, ANKRD33B, ANKRD34A, ANKRD35, ANKRD36, ANKRD36C, ANKRD44, ANKS1A, ANKS1B, ANKS4B, ANPEP, ANXA1, ANXA2, ANXA4, ANXA5, ANXA6, AOPEP, AP3B2, APBA1, APBA2, APBB1, APC, APC2, APCDD1, APEH, APH1A, APLP1, APOA1, APOA2, APOE, APOM, ARAF, ARAP2, ARAP3, ARFGEF3, ARFIP2, ARHGAP10, ARHGAP24, ARHGAP26, ARHGAP29, ARHGAP45, ARHGAP6, ARHGEF15, ARHGEF38, ARHGEF9, ARK2C, ARL1, ARL10, ARMC9, ARMCX3, ARMH4, ARNT2, ARPC1B, ASGR2, ASIC2, ASIC4, ASPDH, ASPH, ASPHD1, ASPHD2, ASTN1, ASTN2, ATAD1, ATAD3A, ATAD3B, ATAT1, ATCAY, ATF3, ATL1, ATOSB, ATP12A, ATP13A1, ATP1A3, ATP2B4, ATP6V0A1, ATP6V0E2, ATP6V1B1, ATP6V1G2, ATP8A1, ATP8A2, ATP8B3, ATP8B4, ATP9A, ATRAID, ATRNL1, AUP1, B2M, B3GALT2, B3GAT1, B3GAT2, B3GLCT, B3GNT2, B4GALNT1, B4GALT1, BAALC, BACH2, BAG2, BASP1, BBC3, BBIP1, BBS7, BCAP31, BCAT2, BCL2L1, BCL2L12, BCL6, BCOR, BDH1, BEGAIN, BEND5, BHLHE40, BHMT, BICD1, BICDL1, BLTP1, BLTP3B, BLVRB, BMERB1, BMP2, BMP5, BMP8B, BNIPL, BRINP1, BRINP3, BRSK1, BRWD3, BSG, BSN, BTBD10, BTBD3, BTBD8, BTG3, BTRC, BUD23, C11orf87, C14orf132, C17orf75, C1QL1, C1QL3, C1orf21, C1orf226, C1orf54, C22orf42, C2CD4A, C2CD4B, C2CD4C, C2orf80, C4orf50, C6orf141, C7, C9orf72, CA10, CA11, CA2, CA3, CA5A, CABP1, CABP7, CACNA1A, CACNA1B, CACNA1C, CACNA1E, CACNB1, CACNB2, CACNB4, CACNG2, CACNG4, CACNG7, CACNG8, CACTIN, CADM1, CADM3, CADPS, CALCB, CALHM4, CALN1, CALR, CALU, CALY, CAMK1G, CAMK2A, CAMK2B, CAMK2G, CAMK2N1, CAMK2N2, CAMK4, CAMKV, CAMSAP2, CAPG, CAPN2, CARD6, CARMIL3, CASD1, CASP10, CASP8, CASR, CASZ1, CBARP, CBFA2T2, CBL, CBLN1, CBX5, CCBE1, CCDC117, CCDC136, CCDC177, CCDC181, CCDC184, CCDC42, CCDC50, CCDC69, CCDC74B, CCDC80, CCDC86, CCDC88A, CCNA1, CCNE1, CCP110, CD151, CD164, CD200, CD302, CD320, CD55, CD59, CD63, CD82, CDC42BPG, CDC42EP1, CDCA7L, CDH10, CDH11, CDH12, CDH17, CDH18, CDH22, CDH9, CDK17, CDK2, CDK2AP2, CDK4, CDK5R1, CDK5R2, CDKL2, CDKN1A, CDKN2D, CDS1, CDS2, CDX1, CDX2, CEBPB, CEBPD, CECR2, CELF3, CELF4, CELF5, CELF6, CELSR2, CELSR3, CEMIP, CEND1, CEP170, CEP41, CEP68, CEP85L, CEP97, CERS2, CES3, CFC1, CFTR, CH25H, CHDH, CHEK1, CHID1, CHN1, CHN2, CHPF, CHRD, CHRM4, CHRNA4, CHRNA7, CHRNB2, CHST11, CHTF18, CIB1, CKB, CKS2, CLASP2, CLCN4, CLDN6, CLDN7, CLIP2, CLIP3, CLN3, CLSTN2, CLSTN3, CLTRN, CLUH, CLVS1, CLVS2, CMIP, CNGA3, CNGB1, CNIH2, CNN2, CNP, CNR1, CNRIP1, CNTN1, CNTN2, CNTN4, CNTNAP1, CNTNAP2, CNTNAP4, CNTNAP5, COA6, COL12A1, COL13A1, COL21A1, COL22A1, COL26A1, COL2A1, COL4A1, COL4A2, COL4A5, COL5A2, COL6A2, COMMD9, COPB2, COQ2, CORO1A, CORO2A, CORO2B, COX20, CP, CPA2, CPEB4, CPLX1, CPLX2, CPM, CPNE2, CPS1, CPT1C, CPVL, CRACD, CRB1, CRB2, CREB3L1, CREB3L2, CREB3L3, CREBL2, CRELD1, CRELD2, CRH, CRIP2, CRMP1, CRTAP, CRYBG3, CRYM, CSDC2, CSGALNACT1, CSGALNACT2, CSMD2, CSNK2B, CSRNP3, CST3, CTDSP1, CTDSPL, CTHRC1, CTIF, CTNNA2, CTSA, CTSB, CTSC, CTSD, CTSH, CTSL, CTSV, CTSZ, CTTNBP2, CXADR, CXCL1, CXCL12, CXCL14, CXXC4, CXXC5, CYB5D1, CYB5D2, CYB5R4, CYBA, CYFIP2, CYLD, CYP1A1, CYP1B1, CYP2U1, CYREN, CYRIA, CYSLTR2, CYSTM1, DAAM1, DAB1, DAB2, DAB2IP, DACH1, DACT3, DAP, DCC, DCHS2, DCLK1, DCLK2, DCTN1, DCX, DDHD2, DDIAS, DDIT4L, DDOST, DDX54, DDX56, DECR2, DENND2A, DENND5B, DENND6B, DERA, DGKE, DGKH, DGKI, DHRS2, DHRSX, DIAPH1, DIAPH3, DIP2C, DIRAS1, DISP2, DISP3, DIXDC1, DLEU7, DLG4, DLG5, DLGAP3, DLK1, DLX5, DMD, DMKN, DMTN, DMXL2, DNAAF5, DNAJB5, DNAJC12, DNAJC18, DNAJC22, DNAJC6, DNER, DNM1, DNM3, DOCK11, DOCK3, DOCK4, DOK4, DOK6, DOP1A, DPEP1, DPF1, DPP10, DPP4, DPY19L2, DPYSL2, DPYSL3, DPYSL5, DRAM1, DRD2, DRICH1, DRP2, DSCAM, DTD1, DTNA, DTX1, DTX3, DUOX1, DUOXA2, DUSP10, DUSP8, DYNC2H1, DYNC2I2, DYNLT3, DYRK2, DYSF, DZIP3, E2F4, EARS2, EBPL, ECE1, ECHDC2, ECI1, EDIL3, EDN1, EDNRA, EEF1A2, EEF1D, EFHC1, EFHD1, EFNA1, EFNB2, EFNB3, EGFL7, EGR2, EHD3, EIF4E3, EIF4G1, EIF6, ELAPOR1, ELAVL2, ELAVL3, ELAVL4, ELMO1, ELMO2, ELMOD1, ELOVL1, EMB, EMC8, EML2, EML6, EMX1, ENDOD1, ENO2, ENOX1, EPAS1, EPB41L2, EPB41L5, EPCAM, EPHA10, EPHA2, EPHA5, EPHA8, EPHB1, EPHB3, EPHB6, EPHX2, EPHX3, EPOP, EPS15, EPS8L2, ERBB3, ERBB4, ERC1, ERC2, ERICH3, ERMP1, ERN2, ERP27, ERP29, ERRFI1, ERV3-1, ERVH48-1, ESAM, ESPN, ESRP2, ESRRB, ESRRG, ETS1, EVA1C, EXT1, EXTL1, EYA2, EYA4, EYS, EZR, F10, F11R, F2RL1, F3, FABP3, FAIM2, FAM110B, FAM124A, FAM131A, FAM131B, FAM131C, FAM135A, FAM135B, FAM161A, FAM162B, FAM171B, FAM174C, FAM184A, FAM219A, FAM222A, FAM241B, FAM3B, FAM43A, FAM81A, FASTK, FAXC, FAXDC2, FBLL1, FBLN1, FBLN5, FBP1, FBXL16, FBXL6, FBXL7, FBXO21, FBXO3, FBXO32, FBXW11, FCHSD2, FEM1B, FER, FERMT1, FEZ1, FGA, FGB, FGD4, FGF14, FGF17, FGF2, FGFR2, FGFR3, FGFR4, FGFRL1, FGG, FHL1, FHOD1, FIG4, FILIP1L, FJX1, FKBP2, FLII, FLNB, FLNC, FLVCR1, FMN1, FMN2, FMNL2, FNBP1L, FNDC5, FNDC7, FOLR1, FOS, FOSB, FOSL2, FOXA2, FRK, FRMD4A, FRMD5, FRMD6, FRRS1L, FRY, FSD1, FSD1L, FSTL5, FUOM, FURIN, FUT4, FUT8, FUT9, FUZ, FXYD6, FXYD7, FZD3, FZD4, GABBR1, GABBR2, GABRA3, GABRB3, GABRG2, GABRG3, GABRP, GAL, GAL3ST4, GALNT12, GALNT14, GALNT9, GANAB, GAREM2, GAS6, GASK1B, GAST, GATA2, GATM, GBA3, GBE1, GCAT, GCDH, GCHFR, GCK, GCLC, GCLM, GCNT2, GDAP1, GDAP1L1, GDF10, GDF15, GDF2, GDI1, GDPD1, GFOD1, GFRA3, GGT7, GIPR, GJA3, GJA4, GJB1, GJD2, GLE1, GLIS3, GLMP, GMPPA, GNA13, GNAI1, GNAO1, GNAZ, GNB5, GNG13, GNG2, GNG3, GNG4, GNG8, GOLGA7B, GORASP2, GPAA1, GPATCH2L, GPATCH4, GPBAR1, GPC2, GPC5, GPD1L, GPLD1, GPR119, GPR137C, GPR139, GPR143, GPR153, GPR155, GPR157, GPR162, GPR173, GPR179, GPR26, GPR45, GPR85, GPR88, GPRASP2, GPRASP3, GPRC5C, GPRIN1, GPRIN2, GPRIN3, GPSM3, GPT2, GPX3, GPX4, GPX8, GRAMD1B, GRAP2, GRB7, GRHL3, GRIA1, GRIA2, GRIA4, GRID1, GRIK2, GRIK3, GRIK5, GRIN2A, GRINA, GRK3, GRK4, GRK5, GRM4, GRM7, GRM8, GRN, GRTP1, GSDMB, GSDME, GSK3B, GSTA1, GSTA2, GSTO1, GTF2A1, GTPBP4, GUCY1A2, GUCY2C, GUSB, GXYLT2, H1-2, H2AX, HACD2, HADH, HADHB, HAPLN1, HCFC2, HCN3, HCN4, HDLBP, HEBP1, HECW1, HECW2, HEG1, HEPACAM2, HERC1, HERPUD1, HES2, HEXA, HEY1, HGD, HIVEP3, HK1, HLA-B, HLA-C, HLA-DOA, HLA-DPB1, HLA-DQB1, HLA-E, HLTF, HM13, HMCN1, HMGA1, HMGCL, HMGCLL1, HMGCS2, HMOX1, HNF1B, HNRNPF, HNRNPM, HOOK2, HOXB2, HOXB3, HOXB5, HPCA, HPCAL4, HPDL, HPGD, HPX, HR, HRH3, HS3ST1, HS6ST1, HSD17B14, HSD17B2, HSDL1, HSP90B1, HSPA12A, HSPA13, HSPA5, HSPB1, HTR1B, HTR1E, HYCC2, HYI, HYOU1, ICA1L, ICOSLG, ID1, ID2, IDI1, IDS, IER3, IER5L, IFI16, IFIT5, IFITM10, IFRD2, IFT27, IFT81, IGF1, IGF2, IGFBP1, IGFBP3, IGFBP7, IGFBPL1, IGLON5, IGSF10, IGSF9B, IHH, IKZF4, IL10RA, IL17RB, IL17RD, IL17REL, IL1A, IL1R1, IL1RAP, IL4R, IL6R, INA, INKA2, INPP4A, INS, INSRR, INSYN1, INSYN2A, IPO9, IQSEC2, IQSEC3, IRAK1BP1, IRF1, IRF8, IRX5, ISLR2, ISYNA1, ITGA4, ITIH2, ITM2A, ITPR2, ITPRIP, JADE3, JAG1, JAKMIP1, JAKMIP2, JAM2, JAM3, JCAD, JDP2, JMJD8, JPH4, JPT1, JTB, KALRN, KANK2, KATNAL1, KCNA2, KCNA3, KCNA5, KCNA6, KCNAB2, KCNB1, KCNB2, KCNC1, KCNC2, KCND2, KCND3, KCNH2, KCNH4, KCNH5, KCNH8, KCNIP2, KCNJ13, KCNJ3, KCNJ8, KCNJ9, KCNK15, KCNK3, KCNK5, KCNMB1, KCNQ2, KCNT2, KCTD17, KCTD8, KDELR1, KDELR2, KDF1, KDM6A, KDM7A, KEL, KIAA0408, KIAA0930, KIAA1549L, KIAA1755, KIDINS220, KIF16B, KIF17, KIF1A, KIF1B, KIF1C, KIF21A, KIF21B, KIF22, KIF3A, KIF3C, KIF5A, KIF5C, KIFAP3, KIRREL3, KITLG, KIZ, KLF12, KLF7, KLHDC8A, KLHDC8B, KLHL13, KLHL21, KLHL29, KLHL3, KLHL32, KLHL35, KLHL42, KMT2A, KNCN, KNDC1, KPNA5, KRT18, KRT19, KRT23, KRT8, KSR1, KSR2, KTN1, KXD1, KY, L1CAM, L1TD1, LAMA1, LAMB2, LAMC1, LAMP1, LAMTOR1, LANCL1, LARGE2, LASP1NB, LATS2, LBX1, LCAT, LCOR, LDLRAD1, LDLRAD4, LETM2, LGALS3, LGMN, LHFPL4, LHX1, LHX4, LIG4, LIN7A, LINGO1, LIX1L, LMAN2, LMF2, LMO1, LMTK1, LMTK3, LMX1A, LONP1, LONRF2, LOXL3, LOXL4, LPAR1, LPL, LRATD1, LRCH2, LRCH3, LRFN2, LRIG3, LRP12, LRP1B, LRP4, LRP8, LRPAP1, LRRC20, LRRC32, LRRC49, LRRC4B, LRRC4C, LRRC55, LRRC8C, LRRC8E, LRRK1, LRRK2, LRRN2, LRRN3, LRRTM1, LRTM2, LSAMP, LTBP2, LY6E, LY6G5C, LY6H, LYZ, LZTS1, LZTS2, MAB21L4, MACF1, MADD, MAGEE1, MAGI2, MAGT1, MAMLD1, MANEAL, MANF, MAP1A, MAP1B, MAP2, MAP2K6, MAP3K12, MAP3K15, MAP6, MAP7D1, MAP7D2, MAPK10, MAPK13, MAPK8, MAPK8IP1, MAPK8IP2, MAPKBP1, MAPRE2, MAPRE3, MAPT, MARCHF1, MARCHF4, MARCHF6, MARCHF8, MARK1, MARVELD3, MAST1, MAT2B, MAZ, MBNL3, MBOAT2, MBOAT4, MCCC2, MCF2L2, MCHR1, MCM2, MCM5, MCUB, MDGA1, MDK, MDM2, ME3, MED12, MED12L, MED30, MEGF11, MEIS1, MEIS2, MEIS3, MEPCE, MERTK, MEST, METRN, METTL1, METTL13, METTL26, MFAP2, MFGE8, MFNG, MGARP, MGAT1, MGAT5B, MGST1, MGST2, MIB1, MICAL2, MICU3, MINAR1, MINDY2, MITF, MLLT11, MLPH, MME, MMP11, MMP14, MMP16, MMP17, MMP2, MMP24, MMUT, MOB1B, MOGS, MORC4, MORF4L2, MORN4, MOV10, MOXD1, MPP2, MPPED2, MRPL11, MRPL16, MRPL23, MRPL4, MRPL49, MRPL9, MSANTD3, MSC, MSMB, MSN, MSS51, MSX2, MT-CYB, MTCL1, MTCL2, MTCL3, MTMR4, MTMR6, MTMR7, MTMR9, MTSS1, MTTP, MTURN, MTX1, MUC12, MUC13, MUC16, MUC19, MUC3A, MVB12B, MXRA8, MYBBP1A, MYBPC1, MYCBP, MYCBP2, MYCN, MYDGF, MYEF2, MYL12A, MYL3, MYO16, MYO1C, MYO1G, MYO5A, MYOCD, MYOF, MYORG, MYT1, MYT1L, NAA20, NAALADL1, NABP1, NACAD, NACC2, NAGPA, NAIP, NALCN, NALF1, NANOS1, NANS, NAP1L3, NAP1L5, NAPB, NAPRT, NAT1, NAV1, NAV3, NBEA, NCAM1, NCAN, NCKAP5, NCLN, NCR3LG1, NCS1, NDRG1, NDRG4, NDST3, NEB, NECAB2, NECAP1, NECAP2, NECTIN1, NECTIN2, NECTIN4, NEDD4L, NEFL, NEFM, NEGR1, NEK6, NELL1, NETO1, NEU1, NEURL1, NEURL1B, NEXMIF, NFASC, NFE2, NFE2L2, NFKB2, NFKBIA, NFKBIZ, NID2, NINJ1, NIPAL1, NKAIN1, NKAIN2, NKX2-2, NLGN1, NLGN2, NLGN3, NLRP1, NLRX1, NME3, NMNAT2, NNAT, NOCT, NOL6, NOP14, NOP2, NOP53, NOS1, NOS1AP, NOTCH1, NOTCH2, NOVA1, NOVA2, NPAS3, NPC2, NPM2, NPR2, NPR3, NPTX2, NPY, NPY1R, NQO2, NR2C2AP, NR3C2, NR5A2, NRARP, NRCAM, NRG1, NRK, NRP2, NRXN1, NRXN2, NSD3, NSG1, NTF3, NTNG1, NUAK2, NUCB1, NUDC, NUDT10, NUMBL, NXF2B, NXN, NXPE3, NYAP1, OCA2, OCRL, OLFM1, OLFML2B, OLIG2, ONECUT2, ONECUT3, OPLAH, ORAI1, ORC6, ORMDL3, OS9, OSBPL3, OSBPL8, OSR2, OSTC, OSTF1, OTOR, OTUD3, OTUD7A, OTX1, OVOL1, P2RX2, P3H2, P4HA2, P4HB, PABPC1L2A, PABPC1L2B, PABPC4, PABPC5, PACSIN3, PAFAH1B1, PAK3, PAK5, PAK6, PALM, PALM2AKAP2, PALMD, PANK3, PARP8, PBX4, PCBP4, PCDH1, PCDH17, PCDH9, PCDHA2, PCDHAC2, PCDHB10, PCDHB14, PCK1, PCLO, PCNX2, PCSK1, PCSK9, PCYOX1L, PCYT1B, PCYT2, PDE10A, PDE1C, PDE2A, PDE4D, PDE7B, PDGFA, PDGFRB, PDIA3, PDIA4, PDIA6, PDLIM1, PDZD4, PDZD7, PEA15, PEG10, PELI2, PELI3, PERP, PES1, PEX5, PFKL, PFKM, PFN1, PGAP1, PGCKA1, PGM2L1, PGM3, PHACTR1, PHACTR3, PHC2, PHETA2, PHF21B, PHGDH, PHLDA3, PHPT1, PHTF1, PHYHIP, PHYHIPL, PI4KA, PIANP, PIDD1, PIEZO1, PIEZO2, PIGT, PIK3C2B, PIK3R3, PIK3R5, PIKFYVE, PIP4P2, PIP5K1A, PIP5K1B, PIPOX, PISD, PITPNM2, PITX1, PITX2, PJA2, PKD1, PKDCC, PKIA, PKMYT1, PKN3, PKP2, PLA2G3, PLA2G4A, PLA2G4C, PLAT, PLB1, PLBD1, PLCB3, PLCD3, PLCG2, PLCH1, PLCH2, PLCXD2, PLCXD3, PLD1, PLEKHA1, PLEKHA6, PLK2, PLOD1, PLOD3, PLP2, PLPP2, PLPP3, PLPPR1, PLRG1, PLTP, PLXNA2, PLXNB2, PLXNC1, PMEL, PMEPA1, PMF1, PMM2, PNMA1, PNMA2, PNMA8B, PNPLA2, POLD3, POLE, POLE3, POLR2C, POSTN, POU2F2, POU3F3, POU4F1, PPARD, PPFIA2, PPFIA3, PPIB, PPM1A, PPM1E, PPM1L, PPP1CA, PPP1CB, PPP1R13L, PPP1R17, PPP1R18, PPP1R1B, PPP2R2B, PPP2R2C, PPP2R5A, PPP2R5B, PPP4R4, PRC1, PRDM1, PRDM6, PRDX4, PRDX6, PRELID1, PREPL, PRICKLE3, PRKACB, PRKAG2, PRKAR1A, PRKAR2B, PRKCG, PRKCH, PRKCSH, PRKG1, PRLR, PROC, PROX1, PRPF3, PRPH, PRPS2, PRR15, PRR16, PRRG3, PRRG4, PRSS22, PRSS33, PRSS8, PRUNE2, PSD, PSD2, PSMB4, PSMG1, PSPH, PSTPIP2, PTBP1, PTCH1, PTEN, PTGER3, PTH2R, PTK2B, PTPRH, PTPRN, PTPRN2, PTPRO, PTPRS, PTPRU, PUM3, PURG, PUS1, PVR, PXDC1, PYGL, PYROXD2, PYY, QPCTL, RAB12, RAB17, RAB25, RAB27B, RAB30, RAB32, RAB33A, RAB34, RAB38, RAB39A, RAB39B, RAB3A, RAB3C, RAB40B, RAB6B, RAB8B, RAB9B, RABGAP1L, RABL6, RAC3, RAD9A, RADIL, RADX, RAMP1, RAP1B, RAP1GAP2, RAP2A, RAPGEFL1, RARRES2, RASA3, RASL11A, RASL12, RBFOX1, RBFOX2, RBL1, RBM20, RBM38, RBP3, RCAN2, RCC1, RCC2, RCN1, RCOR2, RD3, RECQL4, REEP1, REEP2, REEP4, REEP6, RELB, RELN, REM2, RERG, REXO2, RFNG, RFTN2, RFX3, RFX7, RFXANK, RGS11, RGS17, RGS19, RGS3, RGS7, RGS8, RGS9, RHBDF1, RHOBTB2, RHOD, RHOF, RHOG, RHOQ, RHPN2, RIC3, RIMBP2, RIMKLA, RIMS1, RIMS2, RIMS3, RIMS4, RIN3, RIOX2, RIPOR2, RIT2, RNASE1, RNASET2, RND1, RND2, RNF11, RNF112, RNF128, RNF135, RNF144A, RNF145, RNF150, RNF152, RNF157, RNF183, RNF24, RNPEP, ROBO1, RPH3A, RPL13, RPL27A, RPN1, RPN2, RPS6KB2, RPS6KL1, RRAGD, RRAS2, RRM2, RRP1, RSPO2, RSPO4, RSU1, RTL5, RTN1, RTN2, RTN4, RTP1, RUFY2, RUFY3, RUNDC3A, RUNDC3B, RUNX1T1, RUSC2, RYR1, RYR2, S100A10, S100A11, S100A13, S100A16, SACK1D, SACK1F, SACS, SALL1, SAMD14, SAMD5, SAMD8, SANBR, SAPCD2, SARM1, SART1, SAT1, SAXO2, SBF2, SCAMP2, SCAMP5, SCG2, SCHIP1, SCN2A, SCN2B, SCN3A, SCN3B, SCN8A, SCNM1, SCNN1A, SCNN1G, SCRN1, SCRT1, SCRT2, SCUBE1, SCYL1, SDC1, SDC3, SDF2L1, SDF4, SDK1, SDK2, SDSL, SEC13, SEC14L5, SEC24D, SEC31A, SEC61A1, SELENBP1, SELENOP, SELENOS, SEMA3A, SEMA3E, SEMA4A, SEMA4F, SEMA6D, SEPTIN3, SEPTIN5, SERINC1, SERP2, SERPINA1, SERPINB6, SERPINH1, SERTAD1, SERTAD3, SESN3, SESTD1, SEZ6, SEZ6L, SF3B4, SFMBT2, SFRP1, SFXN2, SFXN3, SGCB, SGCD, SGCE, SGIP1, SGK1, SGK3, SGMS2, SGSM1, SH2D3C, SH2D4A, SH3GL2, SH3GLB1, SH3PXD2A, SHANK1, SHC3, SHD, SHISA2, SHISA4, SHISA6, SHISA7, SHISA9, SHISAL1, SHOX2, SHROOM2, SI, SIK1, SIL1, SIPA1, SIPA1L2, SIRT2, SIT1, SIX5, SKOR2, SKP2, SLC12A4, SLC12A5, SLC12A8, SLC14A1, SLC16A12, SLC16A14, SLC16A2, SLC16A7, SLC17A8, SLC18A1, SLC1A1, SLC1A2, SLC1A3, SLC1A5, SLC22A14, SLC22A15, SLC22A23, SLC22A3, SLC24A2, SLC24A3, SLC25A10, SLC25A25, SLC25A39, SLC2A4RG, SLC30A8, SLC34A2, SLC35F2, SLC38A1, SLC39A1, SLC39A5, SLC39A6, SLC3A2, SLC41A2, SLC44A5, SLC45A1, SLC46A1, SLC49A3, SLC4A8, SLC52A3, SLC5A9, SLC60A1, SLC6A1, SLC6A17, SLC6A19, SLC6A9, SLC7A2, SLC8A1, SLC9A6, SLC9A7, SLCO5A1, SLIT1, SLITRK6, SLN, SMAD9, SMAGP, SMARCA2, SMCO4, SMIM13, SMIM18, SMIM29, SMIM45, SMIM5, SMOC1, SMOX, SMPD3, SMPDL3B, SMTN, SNAP23, SNAP25, SNAP91, SNAPC3, SNCAIP, SNCB, SNCG, SNPH, SNRPC, SNRPN, SNX22, SNX30, SNX4, SNX5, SOBP, SOD3, SORD, SOSTDC1, SOX10, SOX11, SOX17, SOX5, SP8, SPAG5, SPAG9, SPART, SPAST, SPATA18, SPATC1L, SPEG, SPINK1, SPINT2, SPN, SPNS2, SPOCK2, SPOCK3, SPON1, SPR, SPRED3, SPRN, SPTBN4, SPTLC3, SRCIN1, SRGAP3, SRL, SRP68, SRPRA, SRRM3, SRRM4, SRSF7, SSBP3, SSR2, SSR4, SSTR2, ST18, ST3GAL1, ST6GALNAC1, ST6GALNAC2, ST8SIA1, ST8SIA3, ST8SIA4, ST8SIA5, STAP2, STARD9, STAT1, STC1, STEAP3, STK3, STK33, STMN1, STMN2, STMN3, STMN4, STMND1, STOX1, STOX2, STRA6, STRN4, STT3A, STUM, STX1B, STX2, STX3, STXBP1, STXBP5L, SUCLG2, SULF1, SULT1A2, SULT1E1, SULT4A1, SUMF1, SUMF2, SURF4, SV2A, SV2C, SVBP, SVOP, SYCP2L, SYN1, SYN3, SYNGAP1, SYNGR2, SYNGR3, SYNJ1, SYNPR, SYP, SYT1, SYT10, SYT11, SYT13, SYT14, SYT16, SYT2, SYT3, SYT4, SYT5, SYT9, TACC2, TACR1, TAF9B, TAFA2, TAGLN2, TAGLN3, TANC1, TANC2, TAOK1, TAOK3, TAPBP, TBC1D16, TBC1D19, TBC1D30, TBC1D32, TBL1X, TBL1XR1, TBPL1, TBX2, TBX3, TCAF1, TCEA3, TCEAL5, TCEAL6, TCEAL7, TCIRG1, TCP11L2, TDP2, TEAD1, TECR, TELO2, TENM2, TENM4, TENT5B, TERF2IP, TEX2, TFAP2B, TFAP2C, TFPI, TFR2, TGFB2, TGFBR1, TGIF1, THBS1, THRB, THSD4, THSD7A, THY1, TIAM1, TIFA, TIMCC, TIMP2, TIMP3, TINAGL1, TINCR, TJP2, TLCD3A, TLCD3B, TLE3, TLE6, TLN1, TLN2, TM4SF18, TMBIM6, TMC4, TMC6, TMCC2, TMCO4, TMED1, TMED2, TMED8, TMED9, TMEM100, TMEM106C, TMEM108, TMEM109, TMEM121B, TMEM130, TMEM132E, TMEM141, TMEM145, TMEM151A, TMEM151B, TMEM167A, TMEM169, TMEM170B, TMEM178B, TMEM179, TMEM179B, TMEM196, TMEM198, TMEM200A, TMEM200B, TMEM200C, TMEM214, TMEM220, TMEM221, TMEM255A, TMEM263, TMEM35A, TMEM37, TMEM39A, TMEM51, TMEM59L, TMEM65, TMEM92, TMOD1, TMOD2, TMPRSS2, TMSB15A, TMSB15B, TMTC4, TMX4, TNC, TNFRSF10B, TNFRSF10D, TNFRSF12A, TNFRSF1A, TNFSF10, TNKS, TNRC6C, TONSL, TOR1AIP1, TOR1AIP2, TOX, TOX2, TP53, TP53BP1, TP53I13, TP63, TP73, TPBGL, TPCN1, TPD52, TPH1, TPH2, TPM4, TPP1, TPP2, TPPP, TPPP3, TRABD, TRADD, TRAM1, TRERF1, TREX1, TRIB2, TRIM2, TRIM38, TRIM46, TRIM5, TRIM58, TRIM67, TRIM69, TRIO, TRIP10, TRIP6, TRMT1, TRMT9B, TRO, TRPA1, TRPC1, TRPC3, TRPC4, TRPM3, TRPM6, TRPV6, TSC22D1, TSGA10IP, TSHR, TSHZ2, TSHZ3, TSKU, TSPAN1, TSPAN17, TSPAN7, TSPOAP1, TSPYL4, TST, TTBK1, TTBK2, TTC28, TTC29, TTC39A, TTC5, TTC7B, TTC9, TTC9B, TTLL11, TTLL6, TTLL7, TTR, TUB, TUBA1A, TUBA1C, TUBB2A, TUBB2B, TUBB3, TUBB4B, TUFT1, TVP23A, TXNDC12, TXNDC16, UACA, UBE2E2, UBE2L6, UBE2QL1, UBL3, UBQLN4, UBR3, UBXN7, UCHL1, UCN3, UGT2B11, UGT3A1, UGT3A2, UNC13A, UNC13B, UNC13D, UNC5A, UNC79, UNC80, UPRT, USH1C, USH2A, VAMP2, VAMP3, VAMP4, VANGL2, VASH1, VAT1, VAV3, VCAN, VCL, VGLL1, VGLL2, VMP1, VSTM2A, VWA2, VWA5A, VWA5B1, VWDE, WARS1, WASF1, WDR17, WDR18, WDR43, WDR47, WDR7, WIPF1, WNK4, WNT11, WNT4, WSCD1, WTIP, WWC1, WWC2, WWTR1, XBP1, XK, XKR4, XKR7, XKRX, XPR1, XRCC3, XRN1, YBX3, YIF1A, YIPF2, YPEL1, YPEL4, YWHAG, YWHAH, ZBTB26, ZBTB41, ZBTB47, ZBTB7B, ZC2HC1A, ZC3H12C, ZC3HAV1, ZC4H2, ZCCHC12, ZCCHC18, ZDHHC11B, ZDHHC13, ZDHHC14, ZDHHC15, ZDHHC22, ZDHHC5, ZEB2, ZFP14, ZFP36, ZFP36L2, ZFP37, ZFP42, ZFP90, ZHX2, ZHX3, ZNF117, ZNF208, ZNF25, ZNF287, ZNF300, ZNF365, ZNF382, ZNF467, ZNF483, ZNF581, ZNF583, ZNF608, ZNF697, ZNF703, ZNF711, ZNF780B, ZNF81, ZPLD1, ZSCAN1, ZSWIM6, ZWINT

Column: 125_2022_5856_MOESM3_ESM.xlsx-Stage6_EN-GeneName
Caption: (XLSX 1286 kb)
Genes (1409): AAK1, AASDHPPT, ABAT, ABCA12, ABCA4, ABCB9, ABCC3, ABCC6, ABCG1, ABCG2, ABCG4, ABHD14B, ABHD3, ABI3BP, ABLIM2, ABLIM3, ABR, ABTB2, ACE2, ACOT7, ACSL4, ACSL6, ACSS3, ACTL6B, ADAM12, ADAM22, ADAM23, ADAMTS17, ADAMTS19, ADAMTSL3, ADAMTSL4, ADAMTSL5, ADCY2, ADCY3, ADCY5, ADGRB1, ADGRB2, ADGRB3, ADGRG1, ADGRL1, ADISSP, AFAP1, AFF3, AFP, AGAP1, AGAP2, AGPAT2, AGR2, AGR3, AGT, AKAP6, AKR1C1, AKR1C2, AKR1C4, ALB, ALDH1L2, ALG3, ALPI, ALS2CL, AMHR2, ANKRD34A, ANKRD35, ANKRD36C, ANKRD44, ANKS1B, ANPEP, ANXA4, ANXA5, AOPEP, APBA1, APBA2, APBB1, APBB2, APC, APC2, APH1A, APOA1, APOA2, APOE, APOL6, APOM, AQP10, AQP3, ARAP2, ARAP3, ARHGAP21, ARHGAP24, ARHGAP29, ARHGAP36, ARHGDIG, ARHGEF2, ARID5A, ARL1, ARNT2, ARSL, ASIC2, ASIC4, ASPDH, ASPH, ASPHD2, ASTN1, ATAT1, ATCAY, ATL1, ATP1A3, ATP6V1G2, ATP8A2, ATP9A, ATRAID, B2M, B3GAT2, B3GAT3, B3GNT2, B3GNT3, B3GNT7, B3GNT9, B4GALNT1, BARX2, BASP1, BBS7, BCAP31, BCORL1, BEGAIN, BHMT, BICD1, BICRAL, BIN1, BLVRB, BMERB1, BMP2, BRINP3, BRSK1, BSG, BSN, BTBD3, BTBD8, BTRC, C11orf87, C14orf132, C1GALT1C1, C1QL3, C1QTNF4, C1QTNF6, C1orf226, C22orf42, C2orf80, C3orf80, C6orf132, C9orf72, CA10, CA2, CACNA1C, CACNB1, CACNB2, CACNB4, CACNG2, CACNG7, CACNG8, CADM1, CADM3, CADPS, CALCA, CALCB, CALHM2, CALR, CAMK1G, CAMK2A, CAMK2B, CAMK2G, CAMSAP1, CAMSAP2, CAMTA1, CAPG, CAPN2, CARMIL3, CASD1, CASKIN1, CBARP, CCBE1, CCDC136, CCDC177, CCDC184, CCNA1, CCSER2, CD164, CD200, CD320, CD44, CD55, CD59, CD63, CD82, CD9, CD99, CDC42BPG, CDH12, CDK5R1, CDKAL1, CDKL2, CDKN2B, CDKN2D, CDX1, CDYL2, CEACAM6, CELF3, CELF4, CELF5, CEND1, CEP170, CEP41, CERS2, CFAP45, CFAP74, CFTR, CHD5, CHDH, CHID1, CHN1, CHPF, CHRM3, CHRNA2, CHRNA4, CHRNA7, CHST1, CIB1, CIMAP3, CLASP2, CLCN2, CLCN4, CLDN6, CLDN7, CLGN, CLIP2, CLIP3, CLTRN, CLVS1, CLVS2, CLXN, CMIP, CNGB1, CNR1, CNRIP1, CNTNAP1, CNTNAP4, COL14A1, COL17A1, COL27A1, COL6A6, CORO1A, CPEB3, CPEB4, CPLX2, CPM, CPNE5, CPT1C, CPXM2, CRACD, CRB1, CREB3L3, CRELD2, CRHBP, CRHR2, CRIP2, CRISPLD1, CRMP1, CRYBG3, CSDC2, CSMD2, CSNK1E, CSRNP3, CST1, CTDSPL, CTIF, CTSA, CTSB, CTSD, CTSL, CTSV, CTSZ, CUX2, CXCL1, CXCL14, CXCL16, CXCL6, CXCL8, CYB5R1, CYBA, CYFIP2, CYP1A1, CYP2U1, CYRIA, CYSLTR2, DAB1, DAB2IP, DACT3, DBN1, DCHS1, DCHS2, DCLK1, DCLK2, DCTN1, DCX, DCXR, DDOST, DENND2A, DENND5B, DEPP1, DGKI, DHRS2, DIAPH1, DIRAS1, DISC1, DISP3, DLG4, DLG5, DLGAP3, DLX4, DLX5, DLX6, DMKN, DMRTA1, DNAAF9, DNAJB5, DNAJC1, DNAJC18, DNAJC3, DNAJC6, DNM3, DOCK11, DOCK3, DOCK4, DOCK5, DOK6, DOP1A, DPF1, DPP4, DPYSL2, DPYSL3, DPYSL5, DRD2, DRP2, DSC2, DSCAM, DSG1, DSG2, DTD1, DTNA, DTX1, DUSP4, DUSP8, ECHDC2, ECI1, EDIL3, EEF1A2, EFNA1, EFNB3, EFR3B, EGFL7, EGFR, EIF4G3, ELAVL3, ELAVL4, ELF3, ELF5, ELFN1, ELMO1, ELOVL1, EMC4, EML2, EML6, ENO2, ENOX1, ENPP2, ENTPD3, ENTPD5, EPAS1, EPB41L1, EPHA10, EPHA8, EPHB1, EPS15, EPS8L2, ERBB3, ERC1, ERC2, ERMN, ERMP1, ERN2, ERP29, ERV3-1, ESRRB, ESRRG, ETV4, EVI5L, F2, F3, FABP3, FAIM2, FAM110B, FAM117B, FAM131A, FAM131B, FAM174B, FAM219A, FAM234B, FAM241B, FANK1, FAT2, FAT3, FAXC, FAXDC2, FBLL1, FBXL16, FBXO32, FBXO41, FCGRT, FCHO1, FER, FER1L6, FEZ1, FGA, FGB, FGF13, FGFR3, FGG, FKBP2, FLRT1, FMN2, FMO5, FNDC7, FNDC9, FNIP2, FOS, FOXE1, FOXJ1, FRK, FRRS1L, FRY, FSCN1, FSD1, FTO, FURIN, FUT4, FXYD3, FXYD6, FXYD7, FYN, GABBR1, GABBR2, GABRB3, GABRG2, GABRP, GAL3ST3, GALNT16, GALNT9, GANAB, GAREM2, GAST, GATM, GBA3, GBP2, GBP3, GC, GCG, GDAP1L1, GDF15, GDI1, GFOD1, GFPT2, GFRA3, GGCX, GGT7, GHR, GJB1, GJB2, GLMP, GLRA2, GLUL, GMPPA, GNAI1, GNAZ, GNE, GNG2, GNG3, GOLGA7B, GOLGA8S, GOLPH3L, GPC2, GPLD1, GPR119, GPR137C, GPR139, GPR161, GPR162, GPR173, GPR179, GPR27, GPR45, GPR61, GPR75, GPR85, GPR87, GPRASP1, GPRASP2, GPRC5A, GPRIN1, GRAMD1A, GRHL3, GRIA2, GRID2, GRIK2, GRIK5, GRIN2A, GRIN2D, GRIP2, GRM1, GRM7, GRN, GSDME, GSK3B, GSTA1, GSTA2, GTF2A1, GUCY1A2, GUCY2C, H1-2, H2AC6, H2BC12, HACD2, HADH, HADHB, HCAR2, HCN4, HECW1, HERC5, HES2, HEXA, HEY1, HGD, HGFAC, HHLA2, HIGD1A, HIVEP3, HK1, HLA-C, HLA-DOA, HLA-DQB1, HLA-E, HLTF, HM13, HMGN5, HOPX, HOXB9, HPCAL4, HS3ST1, HSDL2, HSF2, HSP90B1, HSPA12A, HSPA13, HSPA5, HSPB8, HTR1B, ICA1L, ICAM1, ICOSLG, IER3, IFIT1, IFIT3, IGF2, IGFBP6, IGLON5, IGSF9B, IKZF4, IL17RB, IL18, IL2RG, IL32, IL4R, IL6R, INA, INSYN1, INSYN2A, IQSEC2, IQSEC3, IRF1, ISLR2, ISOC1, ITGB6, ITIH2, ITLN1, ITPR2, ITPRID2, JAKMIP2, JPH4, JPT1, KATNAL1, KATNB1, KBTBD6, KCNA2, KCNA3, KCNAB1, KCNAB2, KCNB1, KCNC1, KCNC2, KCND2, KCNH4, KCNH5, KCNIP2, KCNJ3, KCNJ4, KCNJ9, KCNK15, KCNK3, KCNQ2, KCNT2, KCNV1, KCTD8, KDELR3, KEL, KIAA0040, KIAA0408, KIAA0513, KIAA0930, KIDINS220, KIF17, KIF1B, KIF21B, KIF26A, KIF3A, KIF3C, KIF5A, KIF5C, KIFAP3, KLC3, KLF12, KLHDC8B, KLHL13, KLHL42, KLK10, KLK8, KREMEN2, KRT19, KRT222, KRT23, KRT4, KY, L1CAM, LANCL1, LARGE2, LASP1NB, LBX1, LCOR, LDLRAD4, LDLRAP1, LEFTY1, LGALS4, LGMN, LGSN, LHFPL4, LIMK1, LINGO1, LMTK3, LMX1A, LONRF2, LOXL3, LOXL4, LPAR1, LRP11, LRP12, LRP4, LRPAP1, LRRC49, LRRC4B, LRRC4C, LRRC55, LRRC75B, LRRC8E, LRRK1, LRRN1, LRRN2, LRRN3, LRTM2, LY6E, LY6G5C, LY6H, LYZ, MAB21L2, MAB21L4, MAGEE1, MAGI2, MAGT1, MAN2A1, MANF, MAP1A, MAP1B, MAP2, MAP2K6, MAP3K12, MAP3K13, MAP3K15, MAP3K8, MAP6, MAP7D1, MAP7D2, MAPK10, MAPK8, MAPK8IP2, MAPRE2, MAPRE3, MAPT, MARCHF1, MARCHF4, MARK1, MAST1, MAST2, MBNL3, MCF2L2, MCHR1, MEGF11, MEIS3, MEP1B, MFSD12, MFSD6L, MGARP, MGAT3, MGAT5B, MGLL, MGST1, MICAL3, MICU3, MINAR1, MITF, MLLT11, MLPH, MMP1, MMP17, MMP24, MOGS, MORC4, MORN4, MOV10, MPPED2, MRAS, MRC2, MRPL41, MRPL9, MSANTD3, MSS51, MSX2, MT-ATP6, MT-ATP8, MT-CO1, MT-CO2, MT-CYB, MT-ND1, MT-ND2, MT-ND3, MT-ND4, MTCL3, MTMR4, MTMR6, MTSS1, MTTP, MUC12, MUC13, MUC15, MUC16, MUCL3, MVB12B, MXRA8, MYADM, MYDGF, MYL3, MYO16, MYO1C, MYO1G, MYO1H, MYO5A, MYOF, MYORG, MYT1, MYT1L, NAA20, NAAA, NAALADL2, NABP1, NACAD, NAGPA, NALCN, NALF1, NAP1L2, NAP1L3, NAP1L5, NAPB, NAPRT, NAT16, NAV1, NAV3, NBL1, NCAM1, NCAN, NCS1, NDRG4, NDST3, NEB, NECAB2, NECTIN4, NELL1, NETO1, NEU1, NEXMIF, NFASC, NFKB2, NFKBIZ, NKAIN1, NKAIN2, NLGN2, NLGN3, NLN, NLRP1, NMNAT2, NOL4L, NOMO1, NOS1, NOS1AP, NOTCH4, NOVA1, NOVA2, NPC2, NPY, NR3C1, NRG2, NRK, NRXN1, NRXN2, NSG1, NSG2, NUCB1, NXPE3, NYAP1, NYNRIN, OAS1, OCRL, ONECUT2, ONECUT3, OPCML, OPLAH, OSR2, OSTC, OSTF1, OTOR, OTX1, OVOL1, P2RX2, P4HB, PABPC1L2A, PACSIN3, PAK3, PAK5, PAK6, PALM, PALM2AKAP2, PAPSS2, PARP12, PARP14, PATJ, PBX1, PCBP4, PCDH1, PCDH9, PCDHA2, PCDHGB6, PCDHGC4, PCNX2, PCSK1, PCSK5, PCSK9, PCYT1B, PDE10A, PDIA2, PDIA3, PDIA5, PDIA6, PDLIM1, PDXDC1, PDZD4, PDZK1, PEG10, PERP, PFKFB2, PFKM, PGM2L1, PGM3, PGRMC2, PHACTR1, PHACTR3, PHETA2, PHF21B, PHLDB1, PHPT1, PHYHIP, PHYHIPL, PIANP, PIEZO1, PIK3AP1, PIK3R3, PIPOX, PIRT, PITPNM2, PKIA, PLAAT4, PLCB2, PLCE1, PLEKHA6, PLEKHF2, PLOD3, PLP2, PLPPR1, PLPPR3, PLSCR4, PLSCR5, PLXNA1, PLXNA2, PMM2, PNMA2, PNMA5, PNMA8A, PNMA8B, POF1B, PORCN, PPARG, PPFIA2, PPFIA3, PPIB, PPM1E, PPP1R12B, PPP1R13L, PPP2R2C, PPP2R5A, PPP2R5B, PRAF2, PRCP, PRDM6, PRDX4, PRKACB, PRKAR2B, PRKCB, PRKCE, PRKCSH, PRLR, PRR15, PRRG3, PRRG4, PRRT2, PRSS16, PRSS8, PRUNE2, PSD2, PSD3, PSIP1, PSMB4, PTBP2, PTGDS, PTGER4, PTGIS, PTGS2, PTH1R, PTPN5, PTPRT, PXDC1, PYROXD2, RAB27A, RAB27B, RAB30, RAB33A, RAB39B, RAB3A, RAB6B, RAB8B, RAC3, RADIL, RADX, RALGDS, RALYL, RAPGEFL1, RARRES2, RASA3, RASEF, RBFOX1, RBFOX2, RBM20, RBMX2, RCAN2, RD3, REEP1, REEP2, REEP4, REEP6, REM2, RERE, REXO2, RFX7, RGS17, RGS3, RGS6, RGS8, RHOBTB2, RHOQ, RHOU, RIMS1, RIMS3, RIMS4, RIT2, RND2, RNF112, RNF128, RNF144B, RNF150, RNF152, RNF186, RNF24, RNF38, RNF39, RNF44, RPGRIP1L, RPL12, RPL41, RPN2, RPS6, RPS6KA2, RPS6KL1, RRBP1, RSF1, RSPO4, RTL9, RTN1, RTN4, RTP1, RUFY2, RUFY3, RUNDC3B, RUSC1, RUSC2, S100A11, S100A16, S100A9, SACK1B, SAMD14, SAMSN1, SARM1, SAT1, SBF2, SBK1, SC5D, SCAMP2, SCD5, SCG2, SCHIP1, SCN1A, SCN2A, SCN2B, SCN3A, SCN3B, SCRT1, SCRT2, SCTR, SCUBE1, SDC3, SDHD, SEC11A, SEC13, SELENBP1, SEMA3D, SEMA4A, SENP7, SEPTIN3, SEPTIN5, SERPINA1, SERPINB2, SERPIND1, SERPING1, SERTAD1, SERTAD3, SESTD1, SEZ6, SFMBT2, SFN, SGIP1, SGK1, SGMS2, SGSM1, SH2D3C, SH3YL1, SHANK1, SHC3, SHD, SHISA4, SHISA6, SHISA7, SHISAL1, SHPRH, SI, SIAE, SIK1, SIL1, SIT1, SKOR2, SLC10A3, SLC12A2, SLC12A5, SLC15A1, SLC18A2, SLC1A2, SLC1A4, SLC20A2, SLC22A15, SLC22A23, SLC24A2, SLC25A25, SLC25A39, SLC26A3, SLC27A6, SLC30A1, SLC30A10, SLC34A2, SLC35B3, SLC35G1, SLC38A12, SLC39A1, SLC39A5, SLC39A7, SLC3A1, SLC3A2, SLC45A1, SLC46A1, SLC49A3, SLC4A11, SLC4A5, SLC4A8, SLC5A8, SLC6A17, SLC7A2, SLC8A1, SLC8A2, SLC9A7, SLC9B2, SLCO5A1, SLITRK3, SMAGP, SMARCC2, SMCO4, SMIM13, SMIM18, SMIM45, SMPD3, SNAP25, SNAP91, SNCB, SNCG, SNN, SNPH, SNX22, SOBP, SOD3, SOX5, SPEG, SPINK1, SPMIP5, SPN, SPOCK2, SPON1, SPPL2A, SPRED3, SPRN, SQOR, SRCIN1, SRGAP3, SRPRB, SRRM3, SSBP3, SSR1, SSR4, SST, ST6GALNAC2, ST8SIA3, ST8SIA4, STAT1, STMN1, STMN2, STMN3, STMN4, STOX2, STT3A, STX1B, STXBP1, SUCLG2, SULT1A2, SULT4A1, SUMF1, SURF4, SVOP, SYN1, SYN3, SYNGAP1, SYNGR2, SYNGR3, SYNJ1, SYPL1, SYT1, SYT16, SYT2, SYT3, SYT5, SYT9, TACC2, TACR3, TAFA2, TAFA5, TAGLN3, TAPBP, TBC1D16, TBC1D30, TBL1XR1, TBPL1, TBXT, TCEAL2, TCEAL5, TCEAL6, TCEAL7, TCIRG1, TDO2, TECR, TENM2, TENM4, TENT5B, TERF2IP, TET3, TFAP2C, TFPI, TFPI2, TFR2, TGM2, TH, THBS1, THSD7A, THY1, TINCR, TJP2, TLCD3B, TLE6, TM4SF18, TMBIM1, TMBIM6, TMC6, TMCC2, TMCO1, TMCO4, TMED1, TMED3, TMEFF1, TMEM106A, TMEM121B, TMEM130, TMEM144, TMEM145, TMEM147, TMEM151B, TMEM169, TMEM178B, TMEM179, TMEM196, TMEM200C, TMEM214, TMEM236, TMEM255A, TMEM263, TMEM35A, TMEM39A, TMEM40, TMEM41A, TMEM45B, TMEM59L, TMEM74B, TMEM82, TMEM8B, TMIE, TMOD2, TMPRSS2, TMSB15A, TMTC4, TNFRSF11B, TNFRSF12A, TNFRSF19, TNFSF10, TNFSF15, TNNT3, TNR, TOMM34, TOX2, TP63, TP73, TPCN1, TPD52L1, TPP1, TPPP, TPT1, TRAM1, TRHDE, TRIB2, TRIM2, TRIM29, TRIM38, TRIM47, TRIM62, TRIO, TRIP10, TRPC3, TRPM6, TRPV6, TSGA10IP, TSHZ2, TSHZ3, TSKU, TSPAN8, TSPOAP1, TSPYL4, TST, TTBK1, TTC7B, TTC9B, TTLL11, TTLL7, TTLL9, TUB, TUBA1A, TUBA1C, TUBB2A, TUBB2B, TUBB3, TUBB4A, TVP23A, TXNDC16, UCHL1, UGT2B11, ULK2, UNC13B, UNC5A, UPK1B, USF3, USH1G, USP11, VAMP2, VAMP3, VASH1, VASH2, VGLL1, VIT, VMP1, VSTM2B, VTCN1, VWA2, VWA5B1, WDR17, WDR47, WDR7, WNT10A, WNT4, WNT6, XBP1, XPR1, YIF1A, YIPF2, YPEL1, YPEL4, YWHAG, ZAP70, ZBTB26, ZBTB46, ZC2HC1A, ZC4H2, ZCCHC12, ZCCHC18, ZDHHC22, ZDHHC9, ZFP36, ZFP37, ZFP42, ZFP90, ZMIZ1, ZMYND8, ZNF208, ZNF25, ZNF285, ZNF365, ZNF382, ZNF423, ZNF467, ZNF471, ZNF540, ZNF697, ZNF750, ZNF804A, ZNF81, ZNF821, ZNRF1, ZPLD1, ZSWIM5
